Paper: PMC7921390 (part 1 of 2)
Source: Rummagene, which extracts columns of genes from supplementary tables. Genes are given as human symbols even where the study used another organism, and not in the table's order.

Column: 41598_2021_Article_83872.pdf-6-Gene_symbol
Genes (5): MS4A6A, PARVG, KCNE4, SLC7A2, TBC1D3F

Column: 41598_2021_83872_MOESM7_ESM.xlsx-Sheet1-Seyfried_et_al_s_1234_significant_AD_GWAS_risk_genes_https_www_ncbi_nlm_nih_gov_pubmed_27989508
Caption: p = 0.02 but not in the AD-VIC (overlap = 3). Two GWAS targets, MS4A**6**  Supplementary Table 6
Genes (1218): HLA-DRB1, SDAD1, EML6, RYR1, PHKB, TMEM132D, GP6, AURKA, TAF6, DDHD1, RPAIN, ETF1, ERICH1, PTPRN2, LRRC25, TCERG1L, ACP2, SPRR2G, DSG2, TBC1D1, ZNF501, ZNF426, RFTN1, ACER2, OR6C65, ANKRD11, VPS13B, TASOR, SHMT2, MS4A6E, KRT4, RIC8B, SDF2L1, KANSL1L, WWP2, CAMK4, PLA2G4A, CKAP2, INCA1, ACOXL, PAIP2B, FPR1, ITGB3, MYT1L, WFDC2, ZNRF3, ABCB9, RGMA, USP10, ST6GALNAC3, C16orf95, KCNIP1, CACTIN, MORC3, USP50, ZFHX4, UAP1, DIAPH1, NEK3, GAK, HNRNPA2B1, DTWD2, MVB12B, OR2L8, SPAG16, TP53INP1, ZKSCAN1, CR1L, CAMTA2, NODAL, EXO1, TPM1, OPALIN, LIPG, BANF2, DTNB, MGMT, TBKBP1, PCDHGB5, MGME1, CEL, TRIT1, NFAT5, PCDHA7, ADIPOQ, TVP23C, GTPBP8, MBP, EGFR, PILRB, PIP5K1C, MON2, LRRN2, KAT8, DNAAF11, CTIF, GAL3ST4, PSMG1, ROBO1, LRRC37A, COPS6, OR2AK2, CLEC3B, TMED3, MEF2C, SLC1A3, STBD1, CD38, CACNA1S, WEE1, RAB11B, PCDH15, TSBP1, H2AC15, DNAJB13, ZNF804B, TP63, RASAL1, OR6C76, ZNHIT6, FER, GNPNAT1, SLC31A1, C4BPA, RPS20, MINK1, BMS1, MRGPRF, PF4V1, MS4A4E, TSPAN5, GRID2, SPACDR, MADD, CRACR2B, PFKFB3, ATG5, CRMP1, THSD7B, BAG6, SPINT3, OAS2, TNXB, IQGAP2, TAS2R41, PLEKHA1, GOLIM4, NDUFAF6, COX7A2L, FTO, SPATA45, PARD3B, TRIM22, MIER1, OSBPL10, FAM133B, PPFIA2, DLGAP2, ZNF609, IL10, CTTNBP2, OSM, TBC1D2, AGXT2, SPATA2, PHF2, PRKD2, EPS15, NOTCH2, TMEM121, LRRC52, MMAA, LIPN, ABCE1, KNOP1, NRXN1, CHADL, TREML2, PHF21B, APBB3, BPHL, PCDHA2, MYCL, DOP1B, OAS3, PCDHGB1, XPO4, ANKH, ATP10D, FSIP1, MTMR11, SH3BGR, CELF1, SNX22, GUCA1B, HNRNPL, TPCN2, CSTF1, NMUR1, PHF20L1, PROX2, RMP64, DECR2, RPH3A, IL19, RPS6KL1, SPATA7, PITPNA, SUGT1, APOA5, MAFK, ACSM2A, MEPCE, TMED7-TICAM2, EQTN, PCDH9, FAM180B, CAV1, N4BP2, KIAA1671, PGBD4, HARS1, RPE, THRA, PSMB1, AP2A2, ENO3, CCDC112, PCDHGA11, FCF1, MITF, ALPK2, MLPH, WHRN, CEP135, ALKAL2, CUL1, USP33, PCDHGA6, EPAS1, ITGBL1, TIAM2, HDAC9, FKBP1A, FGF1, ABI3, SUGCT, CNPY4, COL24A1, WARS2, CCNY, GRIK2, PCDHGA8, ACRBP, ATP13A2, SLC31A2, LACTB2, H2BC13, RIMBP3C, LINS1, C19orf25, TLL2, CDH4, MRTFB, HLA-DRB5, AVL9, DDAH1, SMYD3, SDK2, SLC25A11, MICAL3, CHRNA2, ARMC3, PAX3, PILRA, IGH, CPA6, CD33, LMX1A, SLC2A13, CHL1, NAA40, SLC10A7, MAP4K5, PATL1, EPHA1, OTULIN, LGALS4, TRIM63, PRKCA, OTUD7B, GP1BA, DLG2, SYPL1, SAMTOR, RFX4, CDK6, DNAJC5B, STAC3, PNPLA2, NRP2, MAPRE2, RAI14, RASGRP3, TICAM2, ARL17B, MTSS2, LSM5, SBNO2, SPAG7, SIM1, AP3B1, VPS13D, RGS6, ZNF32, TRMT61A, INPP5K, SNAI1, AKAP3, GRIA4, CBX3, BCKDK, SYK, GPR155, NLRP4, P2RY13, SNX5, SYNE1, PCDHGA3, RDH13, MAGOHB, CACNA1C, CCDC170, TRERF1, IFNA14, XYLT2, GALNT18, KANK4, ADGB, SDK1, ENTPD7, ARMH4, ZSCAN21, CLEC16A, ALPK3, PSMC6, GDF15, MS4A6A, NCOA1, CYB561, KRT79, BTN3A2, HIP1, ZFP64, C1RL, EID2B, HOXD1, HSPA9, SCARA5, ABCG8, TSC22D4, HARS2, TRA, TC2N, KIF24, PCDHGA1, ZNF638, ARC, NSL1, EML4, H3C12, CNN2, TRPM3, ESRRG, SYNPR, CLU, CASS4, TBC1D7, MRPS10, SYT2, LGR5, KCNG3, TRPM7, RADIL, ELL, CCDC25, ENGASE, TMPRSS11B, CDCP1, VPS36, MS4A3, CSMD1, TMEM168, MAP3K2, STK32B, LAMTOR4, CDK1, TMPRSS11F, SMOC2, APOA4, FERMT2, SPACA3, CAT, FOXK1, PIP4K2A, MRPL42, AMPH, EPHX2, CEP57L1, BTN1A1, CREB5, CRTC3, SLC35F2, POLR2E, PCDHGA4, ANTXR1, SLC9A9, DEXI, TMEM175, ARHGDIB, MED12L, HLA-DQA1, ACP1, TRIM5, TMEM132E, NWD2, CALCRL, NT5C, RPN1, PHACTR2, AMHR2, TVP23C-CDRT4, DNER, FIG4, AKR1B1, PFN1, PCDHGB6, CYSTM1, H2AC17, ZMAT3, ARHGAP1, MED24, DIS3L2, RASGRP4, CARMIL1, KIF1C, VIT, TGM4, TMEM163, AZGP1, CELSR1, PAK4, STYK1, HID1, HNRNPA1L2, AP4M1, HLA-C, ZNF438, CYP4Z1, PDE11A, MRPL27, MARCHF2, PRKAG2, RGS16, EXOC2, AP1B1, UBA6, JADE2, CARTPT, PRKCH, TSPOAP1, SCTR, H3C11, INPP4B, SV2A, AGBL2, PCDHGC4, COL6A3, TMEM106B, FST, PPP1R35, OSER1, SAXO2, GPC2, MME, DACH1, ANKHD1-EIF4EBP3, RHOF, USP6, AKAP13, WAC, ADAMTSL3, AKAP6, CCDC83, COXFA4L2, CCNT1, CEBPZ, AP5Z1, KLLN, PLD2, ADAMTS5, PRLR, CD300C, CHD1, ZNF652, NEGR1, DLEU7, ZYX, C4B, TEAD1, TMEM169, CEMIP, EFHD2, ING4, NXPH4, USP15, NTM, MRPL58, DLL3, ATG13, P2RY14, VKORC1, PICALM, ERG, EYS, SNX19, IK, HPD, MTAP, OR2L13, DMTF1, NUP160, CUX1, GTF3C5, SDC2, NRG2, CSNK1A1, SHROOM3, LMTK2, SGF29, CPM, ZMIZ1, CANX, ECH1, NDUFAF7, PTPN21, RRM2, AREL1, SCN2B, KBTBD4, ATP8B1, CTRB1, CHST15, CLVS1, OR10H5, SCN4A, ELMO1, PFDN1, LPAR5, PLCH1, SPRR2E, GTF2H5, FAM114A1, PCDHA1, APOM, PRKD3, NFE2L3, CMIP, ACAN, PTK2B, NQO1, RGS5, PAX8, NYAP1, ZCWPW1, LRRC74A, TSPAN4, ATOSA, POC1B, SELENOV, MTCH2, PROX1, ABCG5, VAV3, FOXL1, COL25A1, DLST, SERPINB5, ADGRF4, RABEP1, MCFD2, OR10V1, PPP1R1C, IQCK, KRT3, HMBOX1, METAP1D, ADH1B, SERAC1, CCDC3, MAPKAPK5, SFTPD, ADGRL3, SYTL2, PCDHGC3, WWOX, C8orf88, ZC2HC1B, PCDHA8, PCDHGB4, RBFOX3, NDUFA9, ZNF594, NPEPPS, DNAH17, ARHGEF28, HBEGF, ANK3, CRY2, SLC35C1, LDB2, PHACTR1, SVOP, ATP5PD, MYO16, SF3B3, EYA3, MC2R, TBXA2R, RANGAP1, SULT6B1, ICE1, DOK3, CD151, SPRR2F, FAM193B, DPP10, WFDC9, PAPSS1, MEGF11, NGEF, CPQ, BEST1, ESCO2, POLR2L, PDS5A, RAC1, SEMA5A, CMTM7, TAB2, SSBP4, TM4SF20, MCF2L, INAVA, WDR55, NFATC4, ADK, PRKCB, ARHGAP44, KPNB1, TRAM1, CXCL6, KIF15, DDX41, LTC4S, TUBB2A, CSNK1G1, RNF167, EDNRA, CFHR4, OR2T8, SPATA16, LY6G5B, SLC13A3, VPS35L, HAAO, ANAPC10, KIAA1143, MRPL9, SCARA3, CGA, ART3, SH2D4B, BCAS1, KATNBL1, OARD1, MGA, IGIP, CNTN5, PVRIG, H2BC15, NUP210, ADRA2A, FHAD1, SEPTIN3, ARMC7, GBP5, MYBPC3, RASGEF1C, TMEM120B, SAP18, SECISBP2L, CDRT4, FGD4, C1QBP, UNC13C, PSMA3, CNGB1, BTN3A1, PURA, CPPED1, SLC4A4, PPFIA1, PSMC3, DYSF, MSI2, TRPM6, CORIN, HLA-DQB2, NRG1, SMPDL3B, PTPRS, PGF, CADPS, CTRB2, UBE2L3, CLCC1, MYOM2, PCSK5, KCTD12, SLC35A4, ZNF710, CSNK2B, TRAPPC14, CCDC102B, MCM7, KANSL2, MCEE, CUX2, MAPKAPK2, YBX3, TRIP12, CR1, SMOX, PLAGL1, PTPRM, CYP21A2, HYKK, L3MBTL1, BIN1, GDF3, FNBP4, CATSPERB, DDR2, GLIPR2, MGAT4B, DTWD1, C1orf87, TET2, TREML4, IDH2, SYT1, DND1, PRRC2A, PCDHGA2, SLC16A5, TTC8, AGBL1, ABCA7, PIWIL4, MAPK1, SUCNR1, VSTM2L, SF3B4, BCL9L, GLT8D2, PHOSPHO1, XKR8, SPI1, H2AC13, OTOP3, FBXL17, TMED7, CAPN2, IFNA8, SNX3, SPMIP3, SRA1, SLC52A1, P2RY12, TAS2R60, PCDHA10, BTBD16, SIGLECL1, SLC35D1, ZPR1, PGGT1B, H4C13, MFAP3, DYRK3, RNF43, TSPO2, ZNF749, ADAMTSL5, PPP1R16B, GRM1, UMAD1, ABHD16A, ZNF3, TMEM250, LRGUK, PCDHGC5, RNASEL, COMMD1, MAML1, PLD5, FHIT, ZNF385D, TMCO6, RAB3IL1, C1QTNF4, CRYBB3, PRKD1, SEC16B, R3HDM2, PSMA4, MOS, HECTD4, GALP, KCTD16, CD2AP, ARHGAP11A, PINX1, BAZ1A, COG4, PLEKHF2, ZNF444, KLRC1, CIAO2A, TMPRSS11A, PCSK4, PHB1, MINDY2, RGS9, ANKRD33B, NR1H3, TBC1D32, TMEM42, KBTBD2, WT1, STX3, TRPS1, PCDHA9, MPHOSPH10, PDE4B, BSPRY, C1orf141, CSTL1, THADA, HOXD3, LAPTM5, SDHB, CST11, NDUFS3, MYO1C, TG, FN1, SETD1B, DAPK2, PCDHGA7, TSHZ2, TEK, ADAMTS14, USP8, SNRPF, ADAMTS20, EIF2D, KCTD2, WWC2, PLCG2, GRIN3B, C6orf47, PSMG3, MEGF10, MRPL16, ADGRD1, GPR87, LTBP2, TANC2, SQSTM1, ZFP3, CIITA, NECAB1, RSBN1L, CR2, DPPA3, SHOC2, SLC23A2, BCAR1, GBP6, ABCA1, PARP16, OR10K2, PBK, ZNF17, H1-5, EIF4EBP3, NME8, SLC37A1, BTN2A1, FAM227B, HUNK, ZNF736, SULT2A1, CRYBB2, LILRB4, C17orf107, HLA-DQB1, ANGPT1, LRMDA, PCLAF, COL23A1, PCDHA5, YDJC, DDB2, AFG1L, MS4A2, WFDC10A, FGF7, DCT, TRD, NYNRIN, SMOC1, SNX1, SP1, ZNF366, SULT1A2, HACL1, SCIMP, MRNIP, NOB1, GOLGA5, TMEM184A, TTC23L, HLA-DRA, YLPM1, WDR36, THSD1, SLC9A8, FOXN3, DTX1, PPIB, ASIC2, NOTCH4, KIF13B, PCDHGA12, MORN1, RBFOX1, PLCL2, ASB7, CDKAL1, CCDC158, CCDC38, LIPK, PTPN12, NUDT15, SORL1, RAPGEF2, GPR176, GPANK1, PTPMT1, PRICKLE2, MBLAC1, GNGT2, NLRP2, FBXL14, SNX29, SDCBP2, ZNF232, UBAP1, STAG3, NPSR1, TMEM71, SULT1A1, ST3GAL1, DNAH3, BAG5, OOSP2, PCDHGA5, ZNF121, ICA1, PCDHA3, CBX5, BTNL2, RIMS3, ACE, MAT1A, H2AC16, IL15, FAM184A, SH3YL1, OTULINL, LIPM, ADCY3, MAPK8IP1, CATSPERE, RECK, TRIP4, ALX4, KLRC2, RAPSN, L3MBTL4, CHID1, ATXN1, STK3, SMIM17, STYX, KIF21B, CD300LB, SLC24A4, FSCN1, PTPRT, TBP, CHRM3, TMPRSS15, SOX6, MATN1, ANKHD1, ARHGEF7, SKI, ERO1A, APOBEC2, TMEM60, WBP2NL, MS4A4A, ADGRE2, MBNL1, CAV2, APOE, HLA-DQA2, CCDC116, MARK2, MED4, QPCT, LIPC, ACTR10, GALK2, CISD1, RRBP1, MFF, RTL6, GPX4, ZSCAN5B, PIK3C2G, NLRP13, TBATA, F13A1, OAZ3, ERP27, SLC39A13, PALD1, PIP4P2, ZC3H14, ZNF835, CD200R1, HLX, LRRC32, COA8, MARCHF4, KCNK10, CENPO, SGCZ, PDE1A, CXCL9, GPR141, SPPL2A, SHANK2, SCG5, KDM2A, ANKIB1, CSTPP1, SLC4A9, XKR9, FKBP8, CHRNE, TRIM35, ZMAT2, SLC43A2, CTLA4, DOCK4, EP300, PTPRD, BFSP1, REEP6, CYP4A22, OR2B2, GRIA1, AKR1E2, CXCL10, CADM1, GPHB5, ADGRB3, KIAA1217, GLIS3, IL17RD, PPP1R14C, SH3PXD2A, NR2E1, FBLN5, CHRNA9, ARHGEF3, CNST, ACP7, RASSF5, EML5, PCDHGA9, TMEM259, ZNF560, DNAJB6, SIPA1L1, DOCK8, VGLL4, TMEM132C, NFYA, NALF1, GLP2R, RAP1GAP2, ARHGAP45, ZNF502, TDRKH, PTEN, FOCAD, MGAT5, TSNARE1, TATDN3, OAS1, H4C16, OSBPL1A, RFPL1, ADH1C, PTRHD1, FKBP9, EFCAB13, IPMK, RGS4, BTN2A2, XRCC5, LY6G5C, IGL, CD46, APP, ALKBH8, FRMD6, WDR31, SLC45A3, RFC5, SPINDOC, ELF5, RAB11FIP3, NAV1, H3C10, WFDC11, OAZ2, IL34, OXER1, SIGLEC15, PCDHGA10, IL2RA, SCRN3, C1S, ADAM30, GAS7, RORA, CXCL11, PCDHA6, CDR2L, WDR47, EZH2, TLE4, ADSS2, COPS2, PCDHA4, NDUFA2, FPR2, L3MBTL2, ATP8B4, JAML, ABRACL, PRKN, SMUG1, RNF114, TMEM37, ADAM10, TLN2, RAPGEF5, RCOR2, AUH, FHL2, ISYNA1, SUPT4H1, PCDHGB7, BATF3, NEDD9, H2BC17, PCDHGB2, SNX31, HDGFL3, NUP88, GRID1, CDC26, BAMBI, NLRP7, ALCAM, VAC14, GPRC5B, GUCY1B1, CASTOR1, PCDHGB3

Column: 41598_2021_83872_MOESM7_ESM.xlsx-Sheet1-The_current_462_AD-PREC_protein-coding_DEGs; 41598_2021_83872_MOESM3_ESM.xlsx-protein_coding-hgnc_symbol; 41598_2021_83872_MOESM3_ESM.xlsx-protein_coding-hgnc_symbol_1
Caption: p = 0.02 but not in the AD-VIC (overlap = 3). Two GWAS targets, MS4A**6**  Supplementary Table 6
Genes (462): MSANTD1, MCTS1, ANGPT2, TREM2, ANO6, ACOT4, AHNAK, ALDH1A3, HBQ1, ATOH8, OSR1, ACAP1, DLK1, MARCHF4, KLF15, CD200, DCLK1, SCG2, NLRP4, ADAM12, GEM, RBM47, BNC2, ADCYAP1, PLAUR, LGI2, RTN3, FCN1, ANKRD9, ACTR10, SRGN, MPC1, INHA, FAM229A, SPI1, DIRAS1, LATS2, COPS3, IGSF10, PARVG, TNFRSF10D, ABI3, ACP2, GPR149, ADAM23, MDH1, KANK2, CD37, TGFB1, LHX2, PLCE1, DSE, HPRT1, SMO, BEX5, LHFPL2, LCP1, MYOG, IL17REL, AJUBA, ZNF516, NAPB, CIRBP, HAPLN4, SLC7A7, GSTA4, SQOR, HSD11B2, BTBD19, SEZ6, CEBPA, SLCO4A1, NUPR1, LAMB2, TOX2, A2ML1, PPP1R2, PLIN5, NDNF, MSR1, BAAT, SCIN, NAA20, GPR153, SLC16A6, SLC25A18, LHCGR, SLC16A12, IL18, RDH11, RIN3, EMP3, SLA, G0S2, ASAH2B, SMIM3, ITGB2, GLRB, HK3, PLBD1, SLC13A4, PCYOX1L, GABRG2, RIT2, NUTM2E, KCNN3, TMEM14B, GNA12, NSF, DNAH11, SPTSSB, BEX4, H2BC15, NFAM1, VWA5B2, MMP9, ANO2, CD163, NREP, CLUL1, FAM107A, DSP, HIGD1A, SIX2, HCLS1, VIPR2, FMOD, PRRG4, TNFRSF10B, RHBDF2, ATP2B2, PIK3R5, SERPIND1, NTN4, STMN2, PRICKLE4, MASP2, NAP1L5, SLFNL1, TRIP10, TPD52L1, KRT5, SERPINE1, GABRA1, NANOS1, MKI67, ITPRIP, PCSK1, PDYN, BTF3L4, PIK3AP1, MEF2C, SSC5D, NRXN3, PRMT8, PLXDC2, MLPH, GAD1, NDUFA7, ARSG, MAS1, PLIN4, RCAN2, HIGD1B, MMRN1, CIITA, CCN4, NIBAN2, AEBP1, CPLX1, TCIRG1, TRIM6-TRIM34, CCDC81, ERLEC1, ZIC2, SMTN, HSPB1, MAP3K13, VDAC1, PM20D1, FLT4, CMTM1, PRDM16, ENTPD3, PWP1, SERPINI1, CHGB, EVA1B, ZDHHC23, FAM3C, C6orf118, CPNE4, YWHAZ, HMGCLL1, CEACAM1, OPN3, PDE4DIP, CLEC2L, TNFRSF1B, INPP5F, SH3TC1, RBM3, RPH3A, FARSB, SLC25A32, FIBP, FBLN1, CKMT1B, ARHGAP30, S100A4, MYH4, RAB3C, NFKBIA, SFMBT2, PNKD, CAPNS1, STMN1, SLAMF8, FZD7, SLC6A20, FAM162A, PINX1, HMOX2, SVIL, HLA-DRB5, PDE10A, MGAM, FBXO9, RAB13, ASNS, ITGA10, FCGBP, PARD3, C5orf22, DDX25, IGDCC4, SCX, TRIM5, TLR9, FBXW7, RCC1, CXCR4, ADAMTS2, GAD2, BABAM2, RPS26, NOTCH2, COX5A, ATP12A, TEKT2, TRAPPC1, LAT2, KIAA0930, PSMA5, OTULINL, CRHBP, NFATC4, ZIC5, OGN, FZD1, PCP4, VIM, C5AR1, VDR, TCF7L1, PRKX, NTNG1, NME1, CRH, PIGR, KYAT3, PLEKHG4B, HP, COL27A1, RASGRF1, DDIT4, TASP1, CST7, GCNT4, MRPL3, CLEC4F, STAT4, HSPA6, SLC2A5, SLC15A3, TG, HMGCS1, ATL1, S100A12, GDPD3, LRRC25, OCIAD2, STON2, LSP1, PARM1, LRG1, RAB3A, NOTCH4, DHRS11, GABRD, KCNH4, MTCH2, SNAP25, FCGR2A, FNDC5, PPEF1, TOGARAM2, RAB3B, PTGES3L, COL25A1, PSMB2, RCOR2, MDH1B, MKNK2, F7, CAP2, EIF5A2, STXBP2, RIPOR3, IL1R2, CCDC102A, MTMR7, NCR3LG1, SST, SCN5A, NRIP3, OXGR1, FOXJ1, UBLCP1, MAFF, MBTPS2, POLR2K, CCDC184, MAF, PTP4A1, PRX, PRDM6, IL18R1, JAML, DYNC2LI1, MYOF, BCAT2, MS4A6A, ANKRD34C, BOLA3, RCVRN, TMPRSS9, SLC8A3, SLC17A6, ITPRIPL2, RELL2, MICB, RREB1, CD207, ITFG1, INA, ITPKB, HTR2A, NBPF26, BOC, TUBA1A, USP6, SNX10, VIP, FAR2, B4GALT6, SLC5A5, IL16, KLHL6, MMP8, TSPAN7, RGS9BP, CYP39A1, SEC61A2, SCG3, NCAPG, STAM, PKHD1L1, GSS, ATP1B1, COL21A1, ARHGAP45, ADAM33, COPG1, LRRC3, FH, INSRR, PMS2, GAREM2, KCNIP4, VGF, PVALB, C4A, SLC22A8, GABRB2, OLFM3, CKMT1A, PRELP, MSX1, VAMP1, SERPINH1, PALLD, NID1, CLEC5A, RGL3, RNASET2, CITED2, SLC7A2, RRAD, TNFRSF10A, HIF3A, EXTL2, SYT2, RFX2, TM7SF2, PHYHD1, NCALD, PXDC1, ATP6V1E1, PLEC, NEB, ADGRD1, NRN1, HAP1, HEBP2, NRSN1, TENT5A, SLC27A4, ADRA1D, SLC5A3, FZD8, C11orf87, ICA1, TUBB3, AFAP1L1, NEUROD6, CDK5R2, WWTR1, KCNAB3, CNN2, CASP4, LIN7B, RGS4, SIX5, TBC1D3F, SLC44A5, PCP4L1, FAS, TLR5, SCG5, ELK1, PNMA3, PPBP, KLHDC7A, EHBP1L1, SLC35A1, FANCC, KCNE4, FGD3, INPP5D, TMEM26, FAHD2B

Column: 41598_2021_83872_MOESM7_ESM.xlsx-Sheet1-The_overlap_between_AD_risk_genes_Seyfried_et_al_and_32_AD_PREC_DEGs
Caption: p = 0.02 but not in the AD-VIC (overlap = 3). Two GWAS targets, MS4A**6**  Supplementary Table 6
Genes (32): OTULINL, CNN2, HLA-DRB5, RGS4, MTCH2, SPI1, SCG5, ICA1, USP6, MEF2C, CIITA, ADGRD1, MARCHF4, ABI3, COL25A1, ACP2, MS4A6A, NOTCH4, NFATC4, TRIM5, MLPH, LRRC25, H2BC15, ARHGAP45, NOTCH2, RCOR2, ACTR10, PINX1, RPH3A, NLRP4, SYT2, TG

Column: 41598_2021_83872_MOESM7_ESM.xlsx-Sheet1-The_current_44_AD-VIC_protein_coding_DEGs; 41598_2021_83872_MOESM5_ESM.xlsx-Sheet1-hgnc_symbol; 41598_2021_83872_MOESM5_ESM.xlsx-without_ERCC-hgnc_symbol; 41598_2021_83872_MOESM5_ESM.xlsx-protein_coding_only-Unnamed_0; 41598_2021_83872_MOESM5_ESM.xlsx-protein_coding_only-ensembl_gene_id; and 1 more
Caption: p = 0.02 but not in the AD-VIC (overlap = 3). Two GWAS targets, MS4A**6**  Supplementary Table 6
Genes (43): CYP4F11, SERPINE1, CCNP, AGA, MASP2, NRIP2, HSD11B2, DYNC2LI1, SPR, ANGPTL7, HLA-DRB5, CFHR5, MS4A6A, KYAT3, MMP9, KLF15, MGAM, HK3, C5AR2, STXBP2, ADRA1D, SLAMF8, GSTM5, SFTPA2, RBM3, TBC1D3F, SLC5A3, CD207, HCRTR1, LILRA6, RPS26, MYO7B, EFEMP1, KIF25, IL1R2, DDIT4, PM20D1, CLEC4F, S100A12, DOK3, FANCC, PARVG, CIRBP

Column: 41598_2021_83872_MOESM5_ESM.xlsx-Sheet1-ensembl_gene_id; 41598_2021_83872_MOESM5_ESM.xlsx-without_ERCC-ensembl_gene_id
Caption: There were 71 total and **4**  Supplementary Table 4
Genes (44): KYAT3, ADRA1D, HK3, CCNP, MYO7B, DDIT4, IL1R2, NRIP2, EFEMP1, SPR, STXBP2, SLAMF8, MASP2, AGA, MS4A6A, C5AR2, CD207, CLEC4F, GSTM5, HCRTR1, ANGPTL7, TBC1D3F, HSD11B2, S100A12, PARVG, HLA-DRB5, LILRA6, KIF25, MMP9, RBM3, SFTPA2, CYP4F11, KLF15, PM20D1, LOC102723996, RPS26, CIRBP, MGAM, CFHR5, FANCC, SERPINE1, DOK3, SLC5A3, DYNC2LI1

Column: 41598_2021_83872_MOESM5_ESM.xlsx-without_ERCC-Unnamed_0
Caption: There were 71 total and **4**  Supplementary Table 4
Genes (45): IL1R2, SFTPA2, CD207, SLAMF8, CIRBP, C5AR2, STXBP2, CLEC4F, DDIT4, EFEMP1, MMP9, KIF25, KLF15, MASP2, SPR, GSTM5, KYAT3, RBM3, MYO7B, RPS26, ADRA1D, NRIP2, DOK3, LILRA6, TBC1D3F, HSD11B2, AGA, LOC102723996, ANGPTL7, CCNP, CFHR5, S100A12, FANCC, HK3, PARVG, PM20D1, CYP4F11, SERPINE1, HLA-DRB5, SLC5A3, HCRTR1, DYNC2LI1, MGAM, SCART1, MS4A6A
